Source: Rummagene, which extracts columns of genes from supplementary tables. Genes are given as human symbols even where the study used another organism, and not in the table's order.

Genes (1405): A2M A4GALT AADAC AADACL3 AASS ABCA1 ABCA4 ABCB4 ABCG2 ABCG4 ABI3 ABL2 ABLIM1 ABTB2 ACBD3 ACCS ACER2 ACP5 ACRBP ACSS3 ACTN3 ADA2 ADAM20 ADAM23 ADAM33 ADAMTS5 ADAP2 ADCY2 ADCY4 ADCY5 ADCY6 ADCY8 ADGRD1 ADGRE5 ADGRL2 ADGRL4 ADHFE1 ADRA1D ADRB2 ADTRP AEBP2 AFAP1 AFAP1L1 AGT AHNAK2 AJAP1 AK5 ALDH4A1 ALPK3 ALPP ALS2CL AMER2 AMIGO1 AMPD3 AMPH AMTN ANGPTL7 ANK1 ANKRA2 ANKRD34A ANO10 ANO2 ANOS1 ANPEP ANTXR2 ANXA10 AOC2 AOC3 AOX1 AP1S2 APBB2 APCDD1L APLN APOL6 AR ARAP1 ARHGAP23 ARHGAP40 ARHGEF28 ARHGEF37 ARHGEF6 ARID3B ARK2C ARL14 ARL6IP1 ARPC5 ARRDC2 ARSB ART3 ART4 ASAH1 ASB9 ATAD3C ATCAY ATG4A ATOSB ATP10A ATP12A ATP1A2 ATP1B2 ATP2C2 ATP6V1A ATP6V1B2 AUH B3GALNT1 B3GALT1 B3GAT1 B3GNT2 B4GALNT3 BAALC BAK1 BBS9 BCL10 BCL2L11 BCORL1 BEAN1 BEGAIN BEND3 BFSP1 BGN BICC1 BICRAL BIRC2 BLID BMERB1 BMF BMP2 BMP7 BMPR1A BMPR1B BNIP2 BNIPL BORCS6 BTG2 BTG4 BTK BTN3A3 C16orf54 C16orf89 C18orf54 C19orf18 C1orf198 C1orf94 C21orf91 C2orf72 C5orf15 CA2 CA8 CACNA1A CACNA1B CACNA2D2 CACNA2D3 CACNA2D4 CACUL1 CALCOCO1 CALHM2 CALHM3 CALHM4 CALHM5 CAMK2D CAPN12 CARD10 CARD11 CASP10 CASP7 CASQ2 CAVIN2 CBFB CBLN1 CCBE1 CCDC117 CCDC169 CCDC50 CCDC62 CCDC81 CCDC9B CCIN CCKAR CCN2 CCNA1 CCNG1 CCNG2 CCR1 CCR3 CCR7 CCSER2 CD109 CD163L1 CD248 CD274 CD28 CD36 CD4 CD44 CD47 CD55 CD70 CDCP1 CDH1 CDH13 CDH2 CDH4 CDH6 CDHR1 CDHR3 CDK15 CDKN1A CDYL2 CELF2 CELSR3 CERKL CERS1 CERS2 CFAP95 CFH CFTR CGREF1 CH25H CHI3L2 CHIC2 CHRM5 CHRNA1 CHRND CHST11 CHST15 CHST7 CIMAP3 CIPC CKB CKMT1A CKMT1B CLDN10 CLDN11 CLDN23 CLDND1 CLEC18A CLEC18B CLEC18C CLIC6 CLN8 CLVS2 CMBL CMPK1 CMTM6 CMTM8 CNEP1R1 CNMD CNNM2 CNTN2 CNTNAP2 COBL COL22A1 COL25A1 COL26A1 COL4A1 COL5A3 COL7A1 COL8A1 COL9A2 COLGALT2 COMP CORO2A CORO2B CORO6 CPE CPEB2 CPEB4 CPLX2 CPLX3 CPM CPNE8 CPOX CPQ CPT1C CPXM2 CRB1 CREBL2 CRIM1 CRIPTO CRMP1 CROT CRYAB CRYBB3 CRYZ CSF1R CSF2RB CSMD2 CSPG4 CTDSPL CTNND1 CTNS CTSK CTSV CTSZ CUBN CX3CL1 CXCL8 CXCR4 CXCR6 CYP19A1 CYP1A1 CYP1B1 CYP27A1 CYP27C1 CYP2C8 CYP2E1 CYRIA CYTH3 DAB1 DAB2 DAG1 DAPP1 DBNDD1 DCBLD2 DCLK1 DCPH1 DCUN1D4 DDAH1 DDC DDIT4L DDX60 DEPDC7 DGKA DGKI DGKQ DIABLO DIO2 DIPK1A DIPK1C DISP3 DKK1 DKK3 DLC1 DLD DLX1 DLX2 DMD DNAI3 DNAJB5 DNAJC6 DNER DNM3 DOCK10 DOCK2 DOCK8 DORIP1 DPPA2 DPPA4 DPY19L1 DPY19L2 DPYSL2 DRAM1 DRAXIN DTNA DTX4 DUSP1 DUSP5 DUSP6 DUSP7 DYSF E2F7 EBF3 EBI3 ECHDC2 ECM1 EDIL3 EDN2 EEIG2 EFHD1 EGFR EHD3 EIF4E3 EIF5A2 ELFN2 ELK3 ELMO1 ELN ELOVL3 EMILIN2 EML1 EMP1 ENKUR ENO2 ENO3 ENPEP ENPP5 ENPP6 ENTREP1 ENTREP2 EOGT EPB41L4A EPB41L4B EPDR1 EPHA1 EPHA5 EPPK1 EPS15 EPSTI1 EREG ERMN ESAM ETV1 ETV7 EXOC3L2 EXOC8 EXTL1 F13A1 F2R F2RL2 F7 FADS3 FAM131B FAM171B FAM174B FAM20A FAM20C FAM220A FAM234B FAM43A FAP FAS FASTKD5 FAT2 FAXC FBN2 FBXL16 FCHSD2 FERMT2 FEZF1 FGD4 FGD5 FGF13 FGF2 FGFBP2 FHL1 FIBCD1 FIRRM FLI1 FLVCR2 FMN2 FMNL3 FNDC4 FOLR1 FOXA3 FOXC2 FOXD1 FOXF1 FOXI3 FOXL1 FOXN2 FOXP2 FPGT-TNNI3K FREM3 FRG1 FRMD4A FRMD5 FRMPD4 FRRS1L FSTL1 FSTL5 FZD5 FZD7 FZD8 GAB1 GAB2 GABRA5 GABRB3 GABRE GAD1 GAL3ST4 GALNT17 GALNT5 GALR1 GARIN1B GASK1B GATAD2B GBA1 GBE1 GCH1 GCKR GCLC GCM1 GDAP2 GDF10 GEM GFM2 GFRA1 GGNBP2 GGT5 GID4 GIPC3 GJA1 GJD2 GLDC GLDN GLIPR1L1 GLIS1 GM2A GMPR GNA14 GNG4 GOLPH3 GPBP1L1 GPC3 GPC4 GPLD1 GPM6A GPR137B GPR19 GPR27 GPR68 GPR83 GPRC5A GPRC5B GRAMD2A GRB14 GREM1 GRHL3 GRIA1 GRID2 GRIK5 GRIP2 GRM8 GRPR GSDMD GSG1 GSKIP GSN H2AC11 H2AC6 H2BC11 H2BC21 H4C14 H4C5 H4C8 HABP4 HACE1 HAPLN1 HCAR2 HDAC9 HECA HECTD3 HECW1 HERC5 HERC6 HES2 HEXB HFE HHAT HHIPL1 HHIPL2 HK2 HKDC1 HLA-A HLA-DQA1 HLA-DQB1 HLA-DRB1 HLA-F HMCN1 HNRNPH2 HOATZ HPCAL1 HPS6 HR HRH2 HS3ST4 HS3ST5 HSD3B1 HSD3B7 HSPA12A HSPA2 HSPB3 HTATIP2 HTR1D HTR2A HTR4 HTR7 HTRA1 HTRA3 IAPP ICAM3 ID2 ID4 IFI44 IFI44L IFIH1 IFNGR1 IGFBP2 IGFBP7 IGIP IL13RA1 IL17RD IL20RB IL21R IL4R IL5RA ILDR2 IMMP2L INA INPP5D INSL4 IP6K3 IPMK IRF2BP2 IRF6 IRF8 ITGA11 ITGA7 ITGAV ITGB4 ITGB5 ITGBL1 ITM2B JAG1 JAK3 JAKMIP2 JCAD JPH4 JSRP1 JUNB KATNAL2 KCNC4 KCND1 KCNE1 KCNF1 KCNH8 KCNJ13 KCNJ16 KCNK12 KCNK13 KCNK2 KCNMB1 KCNN4 KCNS1 KCTD1 KIAA0040 KIAA0513 KIAA1755 KIF12 KIF17 KIF3C KIF5C KIT KLF4 KLF9 KLHL2 KLHL3 KLHL30 KLLN KRT15 KRT80 KRTAP1-3 KRTAP5-9 KYNU L1CAM LACC1 LAMA4 LAMB3 LAMP1 LANCL3 LCLAT1 LDB3 LEFTY2 LEMD1 LEPR LGALS16 LGALS9C LGI1 LGR4 LGR5 LHCGR LHX8 LIF LIPA LIPH LLGL2 LMO2 LMX1A LOC102723475 LOX LOXL2 LOXL3 LOXL4 LPAR6 LPL LRP2BP LRRC15 LRRC17 LRRC3B LRRC61 LRRC66 LRRFIP2 LRRN1 LRRN2 LRTM1 LSMEM1 LYNX1 LYPD1 LYPLAL1 LYST LYZL4 LZTS1 MAB21L1 MAF MAGED4B MAL MAMDC2 MAN2A1 MANBA MAOA MAP1LC3A MAP1LC3C MAP3K3 MAP3K5 MAP3K7CL MARS2 MARVELD2 MAST3 MAST4 MAT2B MATN3 MBOAT1 MCAM MCF2 MCTP1 MDGA1 ME3 MED12L MEDAG MEF2C MEF2D MEGF11 MFAP3L MFNG MGLL MICA MICAL1 MICALL2 MID2 MITF MKKS MLXIPL MMD MMP1 MMP11 MMP15 MMP19 MMP24OS MMP7 MNAT1 MOB3B MPC2 MPP4 MPP7 MPZL1 MRGPRF MRGPRX1 MS4A6A MSMO1 MTCL1 MTM1 MTUS1 MTUS2 MUC1 MVP MX1 MX2 MYCBPAP MYCL MYD88 MYEF2 MYEOV MYLK4 MYO1H MYO5C MYOCD MYOF MYOZ2 NABP1 NACAD NALF1 NALF2 NANOG NANOGP8 NAP1L2 NAT1 NAV3 NBL1 NCAM2 NCEH1 NCK1 NECAB1 NECTIN1 NEK10 NELFE NELL2 NEMP1 NFASC NFATC1 NFE2L3 NFKBIE NGEF NHLH2 NHSL3 NIBAN2 NINJ2 NIPAL2 NIPAL4 NKX1-2 NKX2-3 NLRP12 NMNAT2 NOCT NOTCH3 NOVA2 NOX5 NPAS1 NPAS2 NPFFR2 NPIPA8 NPR2 NPR3 NR1D1 NR4A3 NR6A1 NRCAM NRG1 NSUN7 NT5DC3 NT5E NTF3 NTM NTN4 NTNG1 NTRK1 NTS NUAK2 NUDT19 NUDT4 OAS1 OAT OCLN OLFM1 OLFML2A OLFML2B OLR1 OPCML OPN3 OPRK1 OR13D1 OR7D2 OSBPL3 OSGIN2 OSTM1 OTP OTUD1 OTX2 OVCH2 OVOL1 OXER1 OXGR1 OXTR P2RY13 P3H2 PABIR2 PABPC1L PADI1 PADI3 PAK3 PALMD PAM PAMR1 PAN3 PAQR3 PAQR8 PAQR9 PARD3B PARP12 PARVG PAX3 PAX6 PAX9 PCDH1 PCDHGC4 PCSK2 PCYT1B PDE4B PDGFRL PELI2 PERP PFKFB3 PFKFB4 PGAM5 PGAP4 PGF PGPEP1 PHLDA1 PHOSPHO1 PHOX2A PHYHIPL PIEZO2 PIGK PIGZ PIK3C2A PIK3CB PIK3CD PIK3IP1 PIK3R5 PIM1 PIP4K2A PITPNC1 PKD1L1 PLA2G15 PLAAT3 PLAAT5 PLAC8 PLAU PLBD1 PLCD1 PLCH1 PLCXD2 PLCXD3 PLEKHF2 PLEKHG1 PLEKHG6 PLEKHO2 PLP1 PLPPR4 PLPPR5 PLSCR1 PLXDC1 PLXNC1 PMEL PNMA2 PNMA8C PNOC PNPLA3 PNPO POC1B PODN PODNL1 POU2F2 POU5F1B PPARGC1A PPM1B PPME1 PPP1R12B PPP1R3C PPP2R1B PPP2R5B PPP2R5E PREX1 PRKAR2B PRKCA PRKCD PRNP PROB1 PROCR PROM1 PROSER2 PRPS1 PRR16 PRR5L PRRG3 PRRX2 PRSS23 PRTFDC1 PSD2 PSTPIP2 PTCHD1 PTCHD4 PTGS1 PTGS2 PTPN22 PTPN3 PTPRB PTPRE PTPRM PTPRN PTPRZ1 PTX3 PURG RAB21 RAB30 RAB33B RAB3D RAB6C RAI2 RAPGEF5 RAPSN RARG RASD2 RASGEF1A RASGEF1B RASL12 RASSF3 RASSF9 RBM20 RBPMS RBPMS2 RCAN1 RCAN2 RCAN3 RCSD1 RECK REEP2 REEP3 RENBP RET RFTN2 RGMA RGMB RGS1 RGS20 RGS9 RHAG RHCE RHOB RHOJ RIC3 RIPK4 RIPOR2 RMND5A RNF11 RNF144B RNF146 RNF152 RNF175 RNF182 RNF26 RNF38 RNF43 RNF6 RORB RP2 RRAGD RRAS2 RTP1 RUBCN RUBCNL RUMY1 RUNX2 RUNX3 RUSC2 S100A14 S100A3 S100A4 S100P SACK1H SALL1 SALL4 SAT1 SATB2 SBSPON SC5D SCARB2 SCD SCD5 SCG5 SCGB3A2 SCN2A SCN9A SCOC SCPEP1 SDC1 SDC2 SDCBP SDK2 SEC22A SELENOI SELL SELPLG SEMA4A SEMA6A SERPINA5 SERPINB7 SERPINE1 SERPINE2 SERPINI1 SESN1 SEZ6L SFN SFT2D1 SFXN3 SGCA SGCD SGIP1 SGK1 SH2B3 SH2D5 SH3BGRL2 SH3BP4 SH3RF3 SHANK2 SHC1 SHC3 SHC4 SHD SHISA2 SHROOM3 SIGLEC6 SIM1 SIX1 SIX4 SLC13A4 SLC15A1 SLC16A4 SLC17A8 SLC17A9 SLC18A1 SLC18B1 SLC19A3 SLC1A1 SLC1A2 SLC1A6 SLC1A7 SLC22A15 SLC25A29 SLC26A6 SLC27A2 SLC2A10 SLC2A12 SLC2A14 SLC2A4 SLC2A9 SLC35D2 SLC39A10 SLC43A2 SLC45A2 SLC46A3 SLC48A1 SLC4A11 SLC4A7 SLC5A5 SLC6A6 SLC7A8 SLC8A1 SLC9A5 SLC9A7 SLCO2A1 SLCO3A1 SLCO5A1 SLFN11 SLITRK1 SLX1B SLX4IP SNORC SNPH SNURF SNX11 SNX16 SNX18 SNX33 SOCS2 SOD3 SORBS2 SORCS2 SORCS3 SORL1 SOST SOX2 SOX21 SOX3 SOX9 SP4 SPAG6 SPARCL1 SPATA12 SPATA18 SPATA21 SPHK1 SPNS2 SPOCK1 SPP1 SPRY2 SPRY4 SPSB4 SPTBN4 SPX SRGAP1 SRGAP2 SRGN SRSF6 SSH1 SSH2 SSTR1 SSUH2 ST3GAL6 ST6GAL1 ST6GAL2 ST6GALNAC2 ST8SIA2 ST8SIA5 STARD4 STARD8 STEAP3 STIMATE STING1 STK10 STK32B STOM STON2 STOX2 SUCNR1 SULF2 SULT1B1 SULT1C4 SUSD1 SUSD2 SUSD5 SUSD6 SVIL SYCP2 SYN2 SYNC SYNGR3 SYNM SYNPR SYT11 SYT12 SYT14 SYT16 SYT17 SYT6 TACC1 TADA1 TAGAP TAGLN TAMALIN TBC1D12 TBC1D2 TBC1D9 TBX15 TBX18 TBX19 TBXA2R TCAF2 TCEA3 TCF15 TDRKH TEF TENM1 TENT2 TEP1 TFAP2A TFAP2C TFPI TGIF1 TGM1 THBS2 TIGAR TIGD1 TIMP2 TINAGL1 TINCR TJP1 TLL1 TLL2 TLX1 TM4SF1 TM4SF18 TM6SF2 TM9SF2 TMC5 TMC7 TMCC2 TMCO4 TMED7 TMEM123 TMEM130 TMEM132B TMEM132D TMEM150C TMEM158 TMEM169 TMEM170B TMEM178A TMEM178B TMEM229A TMEM26 TMEM267 TMEM35A TMEM40 TMEM41B TMEM47 TMEM52B TMEM59L TMEM64 TMEM65 TMEM87B TMEM89 TMOD1 TMOD3 TMTC1 TMTC3 TNC TNFRSF10A TNFRSF10C TNFRSF10D TNFRSF11A TNFRSF21 TNFSF12 TNFSF4 TNS4 TOB1 TOM1L2 TOX2 TOX3 TP53I11 TP53INP1 TP63 TPBG TPCN2 TRAF1 TRAFD1 TRAK1 TRAM2 TRIL TRIM22 TRIM62 TRIM67 TRIM71 TRIM9 TRIML2 TRMT9B TRPC1 TRPV2 TRPV4 TSPAN11 TSPAN2 TSPAN33 TTC29 TTC7A TTC8 TTC9B TUBB8 TUSC1 UBALD2 UBE2W UCN2 UGCG UGT3A2 ULBP1 UNC13A UPK2 UPRT USP31 USP35 USP43 USP53 VAMP1 VAT1L VEGFC VIPR1 VIT VRTN VSNL1 VSTM2L VWA3B VWCE WASF3 WDR47 WLS WNK4 WNT16 WNT4 WNT5A WNT7A WNT9A WSCD1 WSCD2 XCR1 YPEL2 ZBBX ZBED8 ZBTB14 ZBTB18 ZBTB41 ZC3H12A ZC3H6 ZCCHC12 ZDHHC13 ZDHHC2 ZDHHC22 ZFP2 ZFP36 ZFP36L2 ZFP42 ZIC1 ZIC2 ZIC3 ZIC5 ZNF18 ZNF217 ZNF280D ZNF30 ZNF320 ZNF385B ZNF516 ZNF568 ZNF630 ZNRF2 ZP1 ZP4 ZYG11A
Column: elife-78421-supp9.xlsx-CTR-Gene_symbol
Caption: groups, and many meiotic related genes are among them (Figure 5—figure supplement 1C and **Supplementary file 9**)  Differentially expressed protein-coding genes in LHX8 OE primordial germ cell-like cells (PGCLCs)

Genes (1836): AANAT AARD ABAT ABCA7 ABHD14A ABITRAM ABO ACACA ACAD8 ACADM ACADS ACBD6 ACD ACIN1 ACKR1 ACKR3 ACOX3 ACP1 ACP3 ACSM1 ACSM3 ACTB ACTBL2 ADAMTS1 ADAMTS14 ADAMTS18 ADAMTS2 ADAMTS20 ADAMTS6 ADAMTS9 ADAMTSL3 ADAMTSL5 ADAP1 ADAT3 ADCK5 ADGRA2 ADISSP ADRA2A ADRB3 ADRM1 AFAP1L2 AGBL4 AGPAT3 AGTR2 AHI1 AHNAK AJM1 AKAP8 AKAP8L AKR1B10 AKR1B15 ALDH3A2 ALG1 ALG3 ALK ALKBH2 ALKBH4 ALKBH7 ALKBH8 ALOX15 ALOX5AP ALOXE3 ALX3 AMACR AMHR2 AMN1 ANAPC2 ANGPTL1 ANK3 ANKRD35 ANKRD36C ANKRD39 ANKS3 ANP32B ANXA8 ANXA8L1 AP1AR AP3S1 APBA3 APOA1 APOA2 APOBEC3B APOOL AQP1 AQP10 AQP3 AQP4 ARAP2 AREG ARF5 ARFIP2 ARG2 ARHGAP20 ARHGAP22 ARHGAP24 ARHGAP28 ARHGAP5 ARHGAP6 ARHGEF3 ARHGEF39 ARID3A ARID4B ARID5A ARL4A ARL6IP6 ARMCX6 ARPC2 ARPC5L ARRDC1 ARSI ASB1 ASB8 ASF1B ASGR1 ASIC3 ASMTL ASPHD1 ASPM ASPNAT ASPSCR1 ASRGL1 ATAD2 ATF7IP ATG101 ATG2A ATG4B ATP13A2 ATP2A3 ATP2B1 ATP5F1D ATP5PF ATP7B ATXN10 AURKAIP1 AURKB AVPI1 B3GNT5 B3GNT8 B4GALNT4 B9D1 B9D2 BACH2 BAIAP2 BANF1 BANP BATF3 BAZ1B BBLN BBS7 BCCIP BCKDHB BCL11A BCL3 BCL7A BCLAF1 BCO2 BDKRB1 BDKRB2 BEND5 BEX3 BICDL1 BID BIK BIN1 BIRC7 BLK BLTP2 BLVRB BMP5 BMS1 BNC1 BNC2 BOLA1 BOLA3 BPHL BRAT1 BRCA1 BRCA2 BRCC3 BRD3 BRIP1 BRME1 BRSK2 BST1 BST2 BTN3A2 BUB1B BUD31 C14orf39 C17orf100 C19orf25 C19orf73 C1GALT1 C1QTNF2 C1R C1orf159 C1orf21 C1orf210 C1orf35 C1orf53 C20orf96 C21orf58 C22orf15 C6orf141 C8orf48 CA11 CAAP1 CABIN1 CACYBP CALB2 CALCB CALCRL CALM1 CALR CAMK2A CAMKMT CAMLG CANX CAPN1 CAPZB CARD19 CARNS1 CASC3 CASP6 CASP8AP2 CATSPER3 CATSPER4 CBX1 CBX4 CBX8 CCDC12 CCDC121 CCDC137 CCDC138 CCDC15 CCDC171 CCDC18 CCDC184 CCDC194 CCDC33 CCDC57 CCDC8 CCDC91 CCDC97 CCL7 CCNA2 CCND1 CCND2 CCNL1 CCNO CCT6A CD200 CD22 CD320 CD46 CD52 CD82 CD83 CD99 CDC20 CDC25A CDC27 CDC34 CDC40 CDC45 CDC73 CDCA2 CDCA3 CDCA4 CDCA7L CDCA8 CDH11 CDH7 CDHR4 CDK2AP2 CDK4 CDK5RAP2 CDKN1C CDKN3 CDT1 CEBPD CELA2A CELA2B CENPE CENPF CENPK CENPM CENPP CENPU CENPV CEP112 CEP128 CEP131 CEP170 CEP290 CEP295 CEP57 CFAP210 CFAP221 CFAP298 CFAP44 CFAP46 CFAP68 CFAP90 CFI CHCHD6 CHD3 CHGB CHI3L1 CHLSN CHMP4C CHRDL2 CHRM2 CHRM3 CHRNA3 CHST12 CHST2 CHURC1 CIAO1 CIBAR1 CIDEA CILK1 CILP CIP2A CISH CKAP2L CLASRP CLDN9 CLDND2 CLEC11A CLEC4M CLINT1 CLMN CLN6 CLPP CLPTM1 CLPX CLSPN CMIP CNKSR3 CNOT12 CNPY3 CNTFR CNTLN CNTN4 CNTN5 CNTN6 CNTNAP4 CNTRL COA7 COA8 COBLL1 COL14A1 COL15A1 COL21A1 COL23A1 COL24A1 COL3A1 COL6A6 COL8A2 COMMD1 COMMD3 COMMD6 COPB2 COQ4 COQ6 COQ7 COQ9 CORO1B COXFA4L2 CPA1 CPAP CPB1 CPED1 CPLANE2 CPS1 CPZ CRABP1 CRACR2B CRB2 CRB3 CRCP CRIP2 CRISPLD2 CRTAC1 CRYBG3 CRYGC CRYL1 CSF3R CSK CSKMT CSNK1A1 CSNK1D CSNK1G2 CSRP2 CTDSP1 CTDSPL2 CTSH CTU2 CTXN1 CUL1 CXCR2 CYB5A CYB5R2 CYB5R3 CYBA CYBC1 CYP2A6 CYP51A1 CYSLTR2 DAND5 DAPK3 DBF4 DCN DCPS DCTN2 DCUN1D5 DCXR DDIT4 DDX39A DDX49 DDX54 DDX59 DENND1A DEPTOR DGCR6L DGKG DGKZ DHDH DHRS3 DHRS4 DHRS7 DHX30 DHX9 DIO3 DIS3L DISP1 DKC1 DKK2 DLGAP1 DLGAP5 DLK1 DLK2 DMC1 DNAAF2 DNAAF6 DNAJB11 DNAJC2 DNAJC22 DNAJC4 DNAJC9 DNM1 DNMT1 DNPH1 DNTTIP1 DOK1 DPM1 DPP10 DPP4 DPP7 DPP9 DRC8 DRD2 DSC3 DTX2 DTYMK DUSP15 DUSP9 DUT DYNC1LI1 DYNC2I1 DYNC2I2 DZIP1L E2F8 ECHS1 ECI2 EDN3 EEF1A2 EEF2KMT EEPD1 EFNB2 EFNB3 EGFL6 EGFL7 EGFLAM EHBP1 EHMT1 EIF2B1 EIF3I EIF4B EIF4EBP1 EIF5A ELAVL3 ELF2 ELF3 ELOA ELOVL2 EMC6 EMD EMG1 EMP2 EMP3 EN1 ENOSF1 ENOX1 ENOX2 ENTPD3 EPB41 EPB41L3 EPHA3 EPHA6 EPHB2 EPHX2 EPS8 ERBB4 ERCC5 ERCC6L2 ERICH5 ERLIN2 ERP27 ESCO2 ETAA1 ETV2 EXO1 EXOC3L4 EXOSC2 EXTL2 EYA1 EZR F12 FAAP24 FAF2 FAHD1 FAIM2 FAM111B FAM124A FAM13A FAM13C FAM161A FAM161B FAM174A FAM3A FAM50A FAM86B2 FANCA FANCC FANCL FBXL15 FBXO5 FBXW5 FBXW9 FCRLB FGD3 FGF10 FGF11 FGF18 FGF7 FGF9 FGFR2 FGL2 FHL3 FIBIN FIGNL1 FILIP1 FIP1L1 FKBP14 FKBP1C FLRT1 FLRT3 FLT3LG FLT4 FLYWCH2 FMO1 FMOD FNDC5 FOSB FOXA1 FOXM1 FOXO1 FOXS1 FREM1 FRZB FSBP FSCN1 FSTL3 FUCA1 FUZ FXYD5 FXYD7 FYB2 FYRD1 G0S2 GABPB2 GABRA2 GABRB1 GABRB2 GABRG3 GADD45B GADD45G GAL GALK1 GALNT12 GALNT13 GALNT9 GAP43 GARNL3 GAS1 GAS6 GASK1A GATA5 GATA6 GATC GATD1 GATD3 GBGT1 GBP1 GBP2 GBP4 GCAT GCG GCK GCNT1 GDF6 GDF7 GDNF GEMIN8 GFPT2 GFRA2 GGACT GGH GGT7 GHR GIMAP2 GIMAP7 GINS2 GINS4 GJA4 GLCE GLI4 GLRX GLRX2 GLTP GLYATL1 GLYCTK GNAI1 GNB1L GNB2 GNB4 GNG5 GNGT1 GOLGA1 GPATCH1 GPATCH4 GPBAR1 GPC5 GPC6 GPR158 GPR183 GPRASP3 GPX4 GRHL2 GRIA4 GRID1 GRWD1 GSTA2 GSTM3 GTF2A1 GTPBP4 GTPBP6 GTPBP8 GTSE1 GUCA1A GUCY1A1 GUCY1B1 GUK1 GYPC GZF1 GZMB H1-10 H1-4 H2AC20 H2AC25 H4C3 HAGHL HAUS4 HBD HBQ1 HDAC5 HDDC3 HDGFL2 HEATR6 HECTD1 HERPUD1 HGF HGS HILPDA HIRIP3 HIVEP1 HLX HM13 HMCN2 HMGB1 HMGB2 HMGN2 HNRNPA0 HNRNPA1 HNRNPA3 HNRNPAB HNRNPDL HNRNPM HNRNPR HNRNPU HOMER2 HOMER3 HOOK1 HOXA10 HOXA13 HOXA3 HOXA4 HOXA6 HOXA7 HOXA9 HOXB1 HOXB13 HOXB2 HOXB3 HOXB4 HOXB5 HOXB6 HOXB7 HOXB8 HOXC10 HOXC4 HOXC5 HOXC6 HOXC8 HOXC9 HOXD10 HOXD11 HOXD9 HPCAL4 HPRT1 HPSE HPSE2 HS3ST1 HS6ST2 HSD11B2 HSD17B14 HSD17B6 HSD17B7 HSD3B2 HSDL2 HSF2BP HSPA9 HSPBP1 HSPD1 HSPE1 HSPH1 HTATSF1 ICA1L IFITM2 IFITM3 IFNGR2 IFT22 IFT27 IFT38 IFT57 IFT81 IGBP1 IGDCC3 IGF1 IGF2 IGFL2 IGFLR1 IGFN1 IKBIP IKZF4 IL17B IL18R1 IL1B IL1R1 IL33R IL6R IL6ST ILRUN IMP3 IMP4 IMPDH1 INHBB INKA1 INMT INPP5J INTS1 IQCE IQCJ-SCHIP1 IQCK IRAK1 IRAK1BP1 IRX1 ISCA2 ISL1 ISL2 ISM1 ISOC1 ITGA6 ITGB8 ITM2A ITPKA ITPR1 ITPR2 JAGN1 JAK1 JAM2 JMJD8 JOSD2 JRKL JUN KANK4 KAT6A KCNAB3 KCND2 KCNE3 KCNH2 KCNJ3 KCNJ8 KCNK1 KCNMA1 KCNN2 KCNS3 KCTD16 KCTD8 KDM6B KDR KHDRBS2 KHSRP KIDINS220 KIF11 KIF15 KIF18A KIF18B KIF20A KIF21B KIF23 KIF27 KIF4A KIF4B KLHDC7B KLHL27 KLK6 KNL1 KRCC1 KRT14 KRT81 L3MBTL3 LACTB2 LAMA2 LAMA3 LAMA5 LAMC3 LAMTOR1 LARGE2 LBH LDOC1 LIFR LIG1 LIM2 LIMD2 LIN7B LINGO1 LINS1 LMNB2 LMO1 LMOD1 LNPEP LOC102724023 LOC102724594 LONRF2 LPO LRAT LRCH2 LRFN1 LRFN3 LRFN4 LRFN5 LRRC14 LRRC2 LRRC23 LRRC38 LRRC45 LRRC4B LRRC4C LRRC75B LRRCC1 LRRIQ1 LRRN4 LRRTM1 LRSAM1 LSAMP LSM7 LSR LTBP3 LTBP4 LTN1 LUM LURAP1L LYAR LYLDT1 MAB21L2 MACIR MACROD1 MACROD2 MACROH2A1 MAD1L1 MAD2L2 MAEA MAG MAGEF1 MAGEH1 MAGIX MAGOH MALSU1 MAMSTR MAN1A1 MAN1A2 MANF MAP2K2 MAP3K14 MAP7D2 MAPK15 MAPKAPK3 MATCAP1 MATN1 MATN2 MBLAC2 MBNL3 MBP MCM10 MCM2 MCM6 MCOLN2 MCOLN3 MCTP2 MDK MEAF6 MED16 MED19 MED25 MED30 MEIS2 MERTK METTL1 METTL24 MFAP4 MFF MFSD1 MGAT5 MIA3 MIB2 MIS18A MIS18BP1 MLLT6 MLX MME MND1 MOB1A MORN1 MOSPD3 MPDZ MPG MPPED2 MRPL1 MRPL11 MRPL12 MRPL16 MRPL19 MRPL24 MRPL3 MRPL34 MRPL37 MRPL4 MRPL40 MRPL46 MRPL54 MRPL57 MRPL58 MRPL9 MRPS11 MRPS15 MRPS18A MRPS2 MRPS25 MRPS35 MRPS9 MRTO4 MS4A15 MT-ATP8 MT-ND5 MT1E MT1F MTFMT MTFP1 MTG1 MTHFD2L MTHFS MTIF2 MTNAP1 MTOR MTPN MTRFR MVB12A MVD MVK MXD3 MYBPH MYH10 MYH3 MYL3 MYL4 MYL7 MYO3A MYRF MZF1 MZT2B NABP2 NAE1 NANS NASP NAXE NCAM1 NCAPD2 NCAPG NCAPH NCCRP1 NCOA4 NCR3LG1 NDC80 NDNF NDRG2 NDUFA10 NDUFAB1 NDUFAF3 NDUFB10 NDUFB6 NDUFS3 NDUFS6 NDUFS7 NDUFV2 NECAP1 NEFH NEFM NEIL3 NEK2 NEK5 NELFA NEMP2 NEURL2 NEXMIF NFIB NFKBIB NFKBID NFKBIZ NFXL1 NGLY1 NHERF1 NIFK NIP7 NIPSNAP1 NKAIN3 NKIRAS2 NKX2-5 NME3 NME6 NMNAT3 NNMT NOB1 NOC3L NOC4L NOD1 NOL8 NOLC1 NOP14 NOP56 NOP58 NPDC1 NPM3 NPNT NPR1 NQO2 NR0B1 NR2C2AP NR2F2 NR3C1 NRXN1 NSD1 NSG1 NSUN5 NT5C3A NTF4 NUBP1 NUBP2 NUCLEOLIN NUDT16 NUDT22 NXPH2 OBI1 OFD1 OGFRL1 OIP5 OPLAH OR51E1 OR8S1 OSBP2 OSR1 OST4 OSTC OXR1 P2RY6 P3H4 PABIR1 PABPC4L PAK1IP1 PAK4 PANX2 PAQR6 PARG PARM1 PARPBP PBDC1 PCBD2 PCDH10 PCDH17 PCDH7 PCDHA12 PCDHA13 PCDHA8 PCDHAC2 PCDHGB5 PCLAF PCLO PCNT PCP4 PCSK1N PCSK4 PDCD5 PDCD6 PDE6D PDIA6 PDK2 PDK4 PDLIM7 PDPK1 PDPN PDSS1 PDZRN3 PDZRN4 PEBP1 PENK PEPD PET117 PEX11G PEX39 PFDN1 PGBD2 PGM5 PHB2 PHF19 PHF5A PHGDH PHLDB2 PHOSPHO2 PHRF1 PHYHD1 PIAS4 PIBF1 PICK1 PID1 PIERCE1 PIERCE2 PIEZO1 PIGBOS1 PIGH PIH1D2 PIK3R1 PIM3 PIMREG PIN1 PIP5KL1 PITX1 PITX2 PJA2 PKIG PKMYT1 PKN1 PLA2G12A PLAAT4 PLAC1 PLAC9 PLAGL1 PLCB1 PLD3 PLD5 PLEKHA4 PLEKHJ1 PLP2 PLPBP PLPP2 PLPP3 PLPP5 PLPP7 PLSCR4 PLSCR5 PLTP PLVAP PLXNA2 PMFBP1 PNMA3 PNMA8A PNPT1 POLD1 POLD2 POLD3 POLE4 POLR1C POLR1E POLR1H POLR2L POLR3B PON2 POP1 POP7 POPDC2 POTEF POU3F2 PPA1 PPAN PPCS PPFIA3 PPIB PPIC PPIH PPP1CA PPP1R15A PPP1R17 PPP1R9A PPP2R5D PPP4C PQBP1 PRADC1 PRC1 PRCD PRDM6 PRDX4 PRELID2 PRICKLE1 PRIM1 PRKAR1B PRKCZ PRKDC PRKRA PRMT1 PRMT2IP PROK1 PRR5 PRSS16 PRSS35 PRSS48 PSAPL1 PSMA7 PSMB10 PSMC1 PSMC3IP PSMD7 PSMD8 PSMG1 PTBP1 PTGFR PTGIS PTGR3 PTHLH PTK2B PTMA PTN PTPMT1 PTPN1 PTPN12 PTPN13 PTPN2 PTPRH PTPRK PTPRT PXK PYCARD PYCR1 PYCR3 PYGM PYM1 QDPR QRFPR QTRT1 QTRT2 R3HCC1 RAB11B RAB24 RAB33A RAB37 RAB38 RAB3C RAB40A RAB42 RAB7B RABEP2 RABEPK RABL2A RAC2 RAD18 RAD50 RAD51AP1 RADIL RAI14 RALA RAMP1 RAMP2 RARA RARRES1 RASGRP1 RASL11A RASSF7 RBBP8 RBFA RBFOX1 RBM28 RBP1 RBP4 RBSN RCOR3 REEP1 REEP6 RELN REM2 REN RER1 REXO1 RFC1 RFC2 RFC4 RGPD2 RGS19 RGS2 RGS4 RHBDD2 RHBDD3 RHEB RHOD RHPN1 RIBC2 RIMBP2 RIMS1 RIMS2 RIPOR3 RLF RNASEH2B RNASEH2C RNF112 RNF125 RNF126 RNF180 RNF207 RNF208 RNFT2 RNPS1 ROGDI ROM1 ROPN1L ROR1 RPF1 RPL14 RPL17 RPL19 RPL36 RPL3L RPP25 RPP25L RPP40 RPS19BP1 RPS23 RPS6KA5 RPS6KB2 RPUSD2 RPUSD3 RRBP1 RRP1 RRP9 RRS1 RSL1D1 RSPO2 RSPO3 RSPO4 RSRP1 RTL1 RTL8A RTL8B RTN3 RTN4R RUFY1 RUNX1T1 RUVBL2 RXRG S1PR1 S1PR5 SAFB SAFB2 SAMD15 SAPCD2 SBF1 SBSN SCAF1 SCAF8 SCAND1 SCAND3 SCCPDH SCML1 SCN7A SCNN1D SCO1 SCRIB SCTR SCUBE1 SCX SDAD1 SDF4 SDR39U1 SEC13 SEC61B SECISBP2 SELENOH SEMA3D SENP1 SERINC5 SERPINE3 SERPINF1 SETD9 SETMAR SF1 SF3A2 SFI1 SFSWAP SFTPD SGF29 SGO1 SGTB SH2D4A SH3BP5 SHCBP1 SHISA3 SHKBP1 SHLD1 SHOX2 SINHCAF SIPA1L1 SIRAL2 SIRT6 SIVA1 SKA3 SLC16A13 SLC16A9 SLC18A3 SLC22A17 SLC22A2 SLC22A3 SLC22A4 SLC24A1 SLC24A3 SLC25A39 SLC25A4 SLC25A48 SLC38A5 SLC39A2 SLC39A4 SLC39A6 SLC3A2 SLC47A1 SLC52A2 SLC5A9 SLC61A1 SLC75A1 SLC7A4 SLC7A6OS SLC7A7 SLIT2 SLIT3 SMAD9 SMARCA1 SMARCC2 SMC2 SMC4 SMC5 SMC6 SMCHD1 SMCO3 SMIM1 SMIM10 SMIM11 SMNDC1 SMOC2 SMPDL3B SMTNL2 SNAP29 SNAPC2 SNCA SNCAIP SNRNP70 SNRPA SNRPD1 SNRPF SNX4 SNX5 SNX8 SOCS7 SORBS1 SORBS3 SORD SOX15 SOX6 SOX8 SP140L SPA17 SPACA3 SPATA1 SPCS2 SPEN SPHK2 SPIN2A SPINT2 SPMIP8 SPNS1 SPON1 SPON2 SPOP SPPL2B SPSB2 SPTBN1 SPTY2D1 SQLE SRBD1 SRRT SSRP1 SST SSTR3 SSX2IP ST6GALNAC3 ST6GALNAC4 STAG1 STAG2 STAP2 STAR STARD10 STAT1 STK32C STK33 STOML2 STRA6 STRIP2 STX18 STXBP4 STXBP6 SULT1A2 SULT1E1 SUMF1 SUMO3 SUPT16H SURF2 SVIP SWI5 SYCE2 SYNCRIP SYNE2 SYNPO2 SYT10 SYT4 TAC3 TAF1B TAFA3 TALDO1 TAPBPL TBC1D16 TBC1D4 TBCB TBCC TBCE TBL3 TBX20 TBX3 TBX4 TBX5 TCEA1 TCERG1 TCF21 TCTN1 TECRL TEDC2 TEK TENT5C TESK1 TET1 TEX2 TEX264 TFAP2B TFAP4 TGFB1I1 TGFBR3 THAP7 THAP8 THBD THEM4 THOC6 THOP1 THSD7A THY1 THYN1 TIMCC TIMM10 TIMM44 TIMM50 TIPRL TIRAP TK1 TLCD4 TLE2 TLE6 TLN2 TM9SF1 TMCC3 TMED1 TMEM106C TMEM126A TMEM128 TMEM132C TMEM134 TMEM141 TMEM147 TMEM151A TMEM160 TMEM161A TMEM167B TMEM176A TMEM176B TMEM177 TMEM184A TMEM187 TMEM191C TMEM200B TMEM215 TMEM218 TMEM223 TMEM234 TMEM235 TMEM255B TMEM258 TMEM37 TMEM70 TMEM80 TMEM88 TMEM98 TMEM9B TMIGD2 TMPRSS11B TMSB15A TMT1A TNFRSF13C TNFRSF25 TNFRSF9 TNNI1 TNNI3 TNNT1 TNNT2 TOE1 TONSL TOP1 TOP3B TOR1A TP53BP1 TPD52L1 TPH1 TPM3 TPPP2 TPX2 TRABD2B TRAF5 TRHDE TRIM55 TRIM63 TRIT1 TRMO TRMT13 TRMT61A TSC1 TSEN15 TSHZ1 TSHZ2 TSLIG3B TSNARE1 TSPAN15 TSPAN18 TSPAN3 TSPAN7 TSPO TTC32 TTLL7 TTYH2 TUBB2B TUBB6 TUBGCP5 TUFM TWIST2 TXLNA TXN2 TXNRD1 TYRP1 U2AF1 U2SURP UBA7 UBE2C UBE2I UBE2S UBE2T UCHL3 UFL1 UGT2B7 UGT3A1 UNC5D UNKL UPK3B UQCRC1 USP10 USP16 USP27X USP30 USP51 UTP14A UTP20 VCAN VDAC1 VGLL4 VIP VMA22 VRK1 VRK2 VSIR VTI1B VTN WARS2 WASF1 WASHC2A WBP11 WDR18 WDR24 WDR31 WDR74 WDR76 WDR86 WFDC10B WFDC13 WFDC3 WHR1 WIPF3 WNT2 WNT7B WT1 XPC XPO1 XRCC2 XRCC4 XYLB YARS2 YBEY YDJC YEATS4 YIF1A YIF1B YJEFN3 YJU2 YJU2B YTHDC1 YTHDF2 YWHAB YWHAG ZCCHC10 ZCCHC3 ZDBF2 ZDHHC11B ZEB1 ZFAND2B ZFHX4 ZFP69B ZFPL1 ZFPM2 ZFR ZFR2 ZFTRAF1 ZFYVE21 ZGPAT ZHX1 ZMIZ1 ZNF141 ZNF205 ZNF221 ZNF23 ZNF236 ZNF287 ZNF322 ZNF326 ZNF428 ZNF469 ZNF503 ZNF512B ZNF528 ZNF546 ZNF582 ZNF599 ZNF620 ZNF628 ZNF629 ZNF641 ZNF668 ZNF688 ZNF713 ZNF718 ZNF721 ZNF749 ZNF768 ZNF770 ZNF771 ZNRD2 ZRANB2 ZSCAN12 ZSWIM9
Column: elife-78421-supp9.xlsx-LHX8_P-Gene_symbol

Genes (172): ABR ACVR1 ALKBH1 ASH2L ATAD2 ATP10A ATP8A2 AVEN BSND C8orf76 CA6 CABP7 CAMK4 CBFB CD300C CD300LB CDKAL1 CDYL CEP20 CHID1 CLDND2 CLEC4E CLIP1 CLPTM1L CNOT4 COL23A1 CPXM2 DAP DIP2C DLEU7 DNA2 DNASE1 ELFN2 ELMOD1 EPHX3 ESYT3 ETFB EVX1 FECH FES FGF22 FGFR1 FNDC3B FOXA2 FOXD4L5 FRY FTCDNL1 FYTTD1 GALNT16 GAS7 GCKR GLG1 GPR132 GRB2 HIVEP3 HOMER2 HS3ST4 ITPKA KAZN KCNB2 KDM4C KLF8 LARP6 LBR LDHD LIME1 LINGO1 LRCH3 LRRC49 LRRC63 LRRC8D MAN1B1 MAN1C1 MAN2A2 MAP2K6 MAPT METTL17 MGAT3 MICAL3 MREG MRPS28 MSH2 MTHFD1L NARS1 NAV1 NBPF3 NDC80 NDUFA11 NLRP2 NLRP7 NOA1 NOL4L ODF4 OGFOD3 OR1J1 OTUD7A PABIR1 PALD1 PDSS2 PGM2L1 PHYKPL PI4K2B PIK3R3 PIP5K1B PODXL POLE2 POLRMT POU2F3 POU6F1 POU6F2 PPP1R12B PREP PRKX PRPF31 PXDNL QKI RBFOX1 RBM12B REP15 RINT1 RTCB SAP30BP SCGB1D1 SCGB2A1 SIX6 SKIC3 SLC16A2 SLC17A5 SLC25A16 SLC35F3 SLC4A8 SLX4 SMYD3 SNX8 SPAM1 SPATA13 SPTLC1 ST6GAL1 STAM TBC1D1 TMEM132C TMEM170A TMEM214 TMEM61 TMPO TPD52 TRRAP TULP4 UBB UBE2E3 UBL7 USP12 USP6 UTRN VMAC VPS37D WDR1 XCL2 ZCCHC7 ZFAND2A ZFP1 ZGPAT ZHX1-C8orf76 ZMYM2 ZNF10 ZNF232 ZNF28 ZNF337 ZNF468 ZNF675 ZNF891 ZNF98
Column: elife-78421-supp5.xlsx-fGC_Mitotic-Gene
Caption: antisense lncRNAs located within (XI) or encompassing a protein-coding gene (XO) (Figure 3B and **Supplementary file 5**)  Female germ cell (fGC) meiotic and male germ cell (mGC) mitotic arrest lncRNA–mRNA pairs and expression correlation

Genes (9): IFT172 KIF13B KSR1 MCCC2 PCDH1 PRPF18 SCCPDH SCIN TSEN15
Column: elife-78421-supp5.xlsx-fGC_RA_responsive-Gene

Genes (114): ACSL6 ADGRA1 AK5 AKAP6 AKT1 ANKRD44 AP1G1 ARG2 BAG4 C16orf96 CD58 CFAP61 CFC1 CHFR CLN6 COL26A1 CSTPP1 CXorf49B CYP4V2 DECR2 DSN1 DYDC1 DYNLL2 EGR3 ELL2 EPB41L1 EXOC4 FAM174B FANCC FBXO3 FMO5 FRK GALNT13 GARIN2 GIMAP7 GLRX3 GNAO1 GNS GPR68 GRHL2 GRINA H4C8 HEXA HMGB2 ITSN2 KANSL1L KDM7A KIF1A KIF3B KLHDC4 LGALS9 LHX8 LRRC2 LRRC74B MAP7 MAT2A MED27 METTL15 MICOS10 MTCL2 NBL1 NDUFB6 NEK10 NFIX NRIP1 OSTM1 PAK6 PALS1 PARP10 PHLPP2 PIEZO1 PLEKHB2 PPM1G PRDX3 PRKD3 PROZ QPCT RAB11FIP3 RNGTT RPL28 RXFP1 SCG5 SDF2 SH2D7 SHISA7 SIGLECL1 SIM1 SIX1 SIX4 SKAP1 SLA SLC6A4 SLC7A4 SPATC1 SPTLC1 STAT1 STXBP5L TBC1D2B TMCO1 TMEM108 TMEM163 TTC34 TZMP1 U2AF1 UBE2S UGT8 UHRF2 XCR1 XTBD1 ZEB2 ZNF100 ZNF222 ZNF624 ZNF775
Column: elife-78421-supp5.xlsx-fGC_Meiotic-Gene

Genes (56): AMOT ANTXR1 ARHGAP15 CCDC71L CLCN4 DLC1 ENTREP1 EPN1 FN3K FN3KRP FYN GRIN2B HBD HBG1 HLF IGFBP2 IGFBP5 IGSF21 KCNB1 LRRFIP1 LRRTM4 LSAMP MALRD1 NAALADL2 NRXN3 ODF1 PEBP4 PHB2 PLAGL1 PML POU4F2 PREX1 PRKCE PTPN6 PTPRN2 RBFOX1 RBFOX3 RGMA SEMA6D SLIT3 SMS SMTNL2 TEKT2 TERF2IP TMLHE TPSD1 TRIM29 TTC9 TUBB8 UBR3 UNC93A USP6NL ZNF208 ZNF444 ZNF445 ZNF852
Column: elife-78421-supp5.xlsx-fGC_Oogenesis-Gene

Genes (133): ABCG1 ABCG2 ABLIM1 ADGRL2 AKR1C1 AMPH ANTXR1 ANXA6 ARK2C ASB8 ATF3 ATP8B1 B3GNT7 BLOC1S3 BTBD19 BTBD9 CBR4 CD22 CDC25B CDC42EP2 CDV3 CHSY1 CNKSR3 COLGALT2 CPNE2 CTAGE6 CTNNA2 CTNNA3 CTPS2 CUEDC1 DAB1 DMXL1 DSCAML1 DYNC2H1 EBF1 EGLN2 EIF4EBP1 ELFN1 ENOSF1 ERC1 EYA4 FAM90A1 FHIT FRMD4A GABRA2 GADD45B GATA6 GLO1 GLP2R GOSR2 GPALPP1 GPC3 GRAMD1B GRIN2A GRM3 GSE1 GSG1L2 HMCN1 HMGA2 HSP90AA1 IFNAR1 INHBA IPO11 KCNB1 KCNIP2 KLF2 KLK2 LHX2 LRRC70 LSAMP MAGI2 MARK4 MED13L MEOX2 MID1 MSH6 MYLK4 NAT2 NOS1AP NRXN3 NTM OAZ2 PDGFC PEX5L PGBD5 PIGM PLEKHB2 PLXNA4 POFUT2 POLA2 POLR2F PON2 PRTFDC1 PTCH2 PTDSS1 RBM43 RBMS3 RELN RGL1 RNASE1 RPH3AL SCFD2 SCGB2B2 SDK2 SEMA5A SENP6 SGMS1 SLC30A4 SLC38A4 SOX11 SOX5 SP100 SP110 SREBF1 STC2 STEAP4 SYT15 TACC1 TBC1D16 TENM2 TIAM2 TMED3 TMEM229A TNFRSF10A TRIM62 TRPM3 TTLL11 WRN YES1 ZFHX3 ZFYVE28 ZNF334 ZNF366
Column: elife-78421-supp5.xlsx-fSOMA-Gene

Genes (101): ACOXL ACSF2 ALYREF ANAPC11 ANKRD6 ANP32E AOAH ARMC9 ATAD2 AVEN AXDND1 CA6 CALCB CCDC28A CD2AP CDKAL1 CECR2 CLPB CMC2 CNBD1 CPA6 DCDC1 DENND1A DEPDC1B DIP2C EIF1AX EIF3C ELAVL3 FBLL1 FNBP1 FOXN3 FTO GALNT8 GINS4 GLCCI1 GLDC GPSM1 GSK3B HDHD2 KCNA6 KCNB2 KCNJ4 KLC1 KPNA1 LEO1 LLGL2 LMO2 LPIN2 LYPLAL1 METTL15 MGA MGAT3 MYRFL NAV1 NOL4L NXN PABIR1 PCDH17 PCSK2 PIK3CB PIP5K1B PLAUR PLEKHA5 POU2F3 POU6F1 PPM1G PPP2R5A PRPF40B RAD51B RAI1 RARS1 RCOR1 RERE RFC2 ROCK1 RPL17 RTN4RL1 SEC23A SLC25A16 SLC25A38 SLC36A4 SSBP3 ST6GAL1 TBC1D8 THOC3 TMEM14A TMEM170A UXS1 WASF2 WDPCP WDR1 XRCC3 ZFY ZFYVE9 ZMYM2 ZNF12 ZNF253 ZNF28 ZNF468 ZNF639 ZRANB1
Column: elife-78421-supp5.xlsx-mGC_Mitotic-Gene

Paper: PMC9859043 (part 1 of 2)
